Source: Rummagene, which extracts columns of genes from supplementary tables. Genes are given as human symbols even where the study used another organism, and not in the table's order.

Genes (15): AFAP1L2, B3GNT3, CCBE1, DIO2, EBF2, FCGR3A, HAS2, KCNV1, KLK6, NAALAD2, NID1, OR10H1, OR2T10, PPFIA4, SERF1A
Column: pone.0061758.s008.docx-0-Unnamed_1
Caption: classes of genes whose expression is significantly up- or down-regulated (top list provided in **Table S5**)  Top list of the 20 genes deregulated by M4 after 1 hour or 24 hour exposure.(DOCX)  Click here for additional data file

Genes (19): COL14A1, CSF1R, DIO2, FAM153A, FCGR3A, GCNT4, HAS2, KCNB2, KCNV1, KLK6, NID1, OR10H1, OR2T10, ROPN1B, SBSPON, SDR16C5, SLC7A7, TRMT9B, VIPR1
Column: pone.0061758.s008.docx-0-Unnamed_6

Paper: PMC3634018
